Gene lists read by software from the paper's tables and supplementary files (Rummagene). Names were converted to human gene symbols, whatever the organism studied; row order is not kept.

Genes (28): OCIAD1 DCAF13 PAPSS1 MVP ARPC2 UBE2L3 TRIP6 LIN7C RPL36AL TP53RK ACAT2 OXCT1 AP2A1 RCN3 P4HA2 NUDC ACLY RNF114 PLS3 RNGTT NCBP2AS2 GPX1 PALLD YWHAB HIGD2A DSG2 PUS7 CCDC50
Column: rsob-10-200313.nxml--upregulated_proteins
Caption: of RNGTT showed a significant increase when cytoplasmic capping was inhibited (figure 2 and **table 1**)  Proteins that show significant change as a function of K294A inhibition of cytoplasmic capping. The proteins from figure 2 are listed in order of log2(fold change). RNGTT corresponds to the induced K294A cytoplasmic capping inhibitorgeneHMGA1MYH14KIF2ANOP58TPX2AGRNDDX24ALDH1B1NUP214PCBD1NPLOC4RBM42ATAD2CTNND1RBMXCDC5 LLRRC47DNAJA1PRKDCRANBP2LARP1SF3B2PPM1GPTRFETFAPRDX2PPP5CDPYSL3

Genes (27): TPX2 ALDH1B1 DNAJA1 NOP58 NPLOC4 NUP214 LARP1 PRDX2 SF3B2 PCBD1 LRRC47 KIF2A DPYSL3 RANBP2 PRKDC HMGA1 PPM1G PPP5C CAVIN1 CTNND1 RBM42 AGRN MYH14 DDX24 ETFA RBMX ATAD2
Column: rsob-10-200313.nxml--Unnamed_3

Paper: PMC7729026
